Gene lists read by software from the paper's tables and supplementary files (Rummagene). Names were converted to human gene symbols, whatever the organism studied; row order is not kept.

Genes (48): AATF, ABCE1, AGPS, AP2M1, ATOH8, ATP1B3, B4GALT4, BUB3, CABLES1, EPHB2, ERH, F2RL1, FHL3, FNDC3B, GPI, GPRIN2, HMMR, HNRNPA2B1, HNRNPC, HNRNPL, HOXB7, INPP5A, KPNA2, LGR4, LIMCH1, LSM3, MAP2K1, MAP3K8, MAP4K4, METRNL, MRPS12, MTHFS, PANX1, PGD, PSMC6, PSMD11, PTBP1, RNF217, S100A10, SIM2, SLC16A3, SLIRP, SMOX, SPATS2L, SPECC1, TCF21, TMX2, U2SURP
Column: mmc4.xls-48_survival-related_seed_genes-48_survival-related_seed_genes_obtained_via_univariate_cox_regression_analysis
Caption: Supplementary data 4

Genes (14): ATP1B3, F2RL1, GPI, GPRIN2, HMMR, HNRNPA2B1, HNRNPL, LGR4, MAP3K8, METRNL, MTHFS, RNF217, SLIRP, SMOX
Column: mmc4.xls-14_optimal_genes-14_optimal_genes_with_the_lowest_Akaike_information_criteria_via_stepwise_regression_analysis
Caption: Supplementary data 4

Genes (863): AAMDC, AATF, ABCC2, ABCC3, ABCE1, ABHD17C, ABI2, ABLIM3, ABTB3, ACADVL, ACO1, ACTG2, ADARB1, ADD1, ADGRA2, ADGRG6, ADPRM, ADRB2, AEBP2, AFTPH, AGFG1, AGPAT5, AGPS, AHCYL1, AKR1B10, AKR1E2, ALDH1A1, ALDH3A2, AMOTL1, AMPD2, ANAPC16, ANKRD13A, ANKRD40, ANTXR1, ANXA1, ANXA2R, ANXA4, AP1M1, AP2B1, AP2M1, AREG, ARF6, ARHGAP10, ARHGAP23, ARHGAP31, ARHGAP5, ARHGEF17, ARID2, ARID5B, ARIH1, ARIH2, ARL4A, ARL4C, ARL6IP6, ARLN, ASB7, ATG16L1, ATOH8, ATP1B1, ATP1B3, ATP2B4, ATP5MGL, B2M, B3GALT6, B4GALT4, B9D2, BACH1, BAHCC1, BDKRB1, BDKRB2, BHLHE40, BICC1, BLID, BMERB1, BMPR1A, BMPR1B, BNIP2, BNIP3, BNIP3L, BRD2, BRI3, BRPF3, BTF3, BUB3, C15orf61, C1orf50, C3orf38, C9orf85, CABLES1, CACNB3, CACYBP, CALD1, CALM2, CALR, CAMK2N1, CAND1, CAPN12, CAPRIN1, CBX4, CCDC50, CCDC57, CCDC77, CCN4, CCNT2, CCT2, CCT6A, CD248, CD274, CD276, CD82, CD99, CDC42EP1, CDC42EP2, CDC42SE2, CDH13, CDH6, CDK1, CDK13, CDKN1A, CDKN2C, CEBPD, CELSR3, CEP57, CHAC1, CHD8, CHML, CHMP2B, CHPT1, CHRM2, CHST11, CHSY1, CKS2, CLDN11, CLEC16A, CLIC4, CLIP2, CMIP, CNN2, CNNM2, CNOT2, CNTN1, COL13A1, COL1A2, COL3A1, COL4A2, COL4A5, COL5A1, COL6A1, COL6A2, COL8A1, COLEC10, COMMD5, COPG1, CPEB2, CPEB4, CREB3L1, CREBZF, CRIPT, CRISPLD2, CRKL, CRLS1, CSDC2, CTCF, CTDP1, CTDSP1, CTIF, CTTNBP2NL, CYB5B, CYP24A1, DAPK1, DBF4, DBNL, DCAF6, DCP2, DDR2, DDX1, DDX47, DDX5, DENND3, DENND4C, DENND6B, DGKD, DGUOK, DIS3L, DLL4, DMTF1, DNAJB9, DNM1, DNM1L, DNM2, DOCK1, DOCK6, DRAM1, DTL, DTWD1, DUSP6, DUSP7, DVL3, DYRK1A, DZIP3, ECM1, ECT2, EDN1, EGLN1, EHD2, EID2B, EIF3M, EIF5B, ELF3, ELP4, EMILIN1, EML4, EMP1, ENO2, ENY2, EPAS1, EPDR1, EPHB2, EPS8L2, ERBIN, ERCC6L2, EREG, ERH, ERRFI1, ESYT1, ETNK1, ETV6, EVC, F2R, F2RL1, FAM114A1, FAM20C, FAM47E, FANCI, FANCM, FARP1, FAS, FAT4, FBLN1, FBXL14, FCF1, FCHO2, FGF5, FGF7, FGFR1OP2, FHL3, FLNC, FMNL1, FNDC3A, FNDC3B, FOXA2, FOXC2, FOXD1, FOXF1, FOXF2, FOXL1, FOXN2, FOXO3, FRMD8, FRS2, FSCN1, FSD2, FST, FZD1, FZD6, FZD7, FZR1, GADD45B, GALNT10, GALNT15, GALNT5, GATA6, GCNT3, GEMIN4, GEN1, GINS1, GLIPR2, GLIS2, GLS, GNA11, GNAI1, GNAI3, GOSR2, GPI, GPR173, GPRC5A, GPRIN2, GPSM1, GREM1, GRIN2D, GRK5, GTPBP1, GUK1, GULP1, H3-3A, HELLS, HES5, HEXIM2, HIF1A, HILPDA, HIPK3, HJURP, HK2, HMGA2, HMMR, HNF1A, HNRNPA2B1, HNRNPA3, HNRNPC, HNRNPH1, HNRNPH2, HNRNPK, HNRNPL, HNRNPU, HOXA4, HOXB2, HOXB3, HOXB4, HOXB5, HOXB7, HOXB8, HS3ST3B1, HSP90AA1, IER2, IKBKG, IL4R, INAVA, INHBB, INPP5A, IPO7, IQCH, IQCK, IREB2, IRF2BPL, ITGA1, ITGA2, ITGAV, ITGB1, ITPRIP, JARID2, JMJD6, KCTD16, KDM3A, KDM4B, KDM6A, KLF2, KLF3, KPNA2, KRT18, KRT7, KRT8, KRT81, KSR1, KTN1, KYNU, L3HYPDH, LARP4, LAYN, LCLAT1, LGALS1, LGR4, LIMCH1, LIN28B, LMCD1, LMNA, LOXL1, LRP1, LRRC49, LRRC8D, LRRK1, LSM3, LUC7L3, LURAP1L, MAB21L2, MACF1, MACIR, MAD2L1BP, MAFF, MAFG, MAP1A, MAP2K1, MAP2K4, MAP3K12, MAP3K20, MAP3K21, MAP3K8, MAP4K4, MAPKAPK2, MARCHF6, MARCKS, MATR3, MAU2, MBD5, MBNL1, MBNL2, MCM4, MCM8, MCU, MDH1, MED26, MED28, MEIS1, MET, METAP2, METRNL, METTL15, MEX3B, MFF, MGAT5, MICAL2, MICU3, MITF, MLH1, MLLT10, MLPH, MMP14, MOB1B, MRFAP1L1, MRM3, MRPL33, MRPS12, MRPS25, MSC, MTA1, MTFR1L, MTHFD1L, MTHFS, MTRR, MXRA8, MYADM, MYEOV, MYL12A, MYL9, MYOCD, MYRF, NAB1, NAGK, NAV1, NCK2, NCKAP5, NCOA3, NDUFAF5, NEIL3, NET1, NEXN, NFAT5, NFIL3, NFIX, NFKBIA, NHLRC2, NHSL3, NIPBL, NLRC5, NME7, NMT1, NONO, NOP2, NPAS2, NR0B1, NR2C2, NR2F1, NR2F2, NR5A2, NRM, NSRP1, NT5E, NTF3, NUDT19, NUP107, NXNL2, ODR4, OGFOD1, OSGIN1, OSGIN2, OSR1, PABPC1, PAICS, PAIP2, PAK4, PALM2AKAP2, PANX1, PAPPA, PAQR5, PARD6B, PARPBP, PARVA, PBX1, PCED1B, PCM1, PDCD1LG2, PDCD5, PDE3A, PDE4D, PDE8A, PDGFRA, PDK1, PDLIM4, PDLIM5, PDXP, PEA15, PFKFB3, PFKL, PFN2, PGD, PGK1, PHF2, PHGDH, PHLDA1, PHLDA3, PHLDB1, PIAS1, PIGW, PKDCC, PKN2, PKNOX1, PKP4, PLAU, PLCG1, PLEKHA2, PLEKHG2, PLEKHG3, PLEKHO1, PLEKHO2, PLK2, PLOD1, PLS3, PLXNA1, PML, PNO1, PNRC1, POFUT4, POLK, PON2, POU2F1, PPARD, PPARG, PPFIA4, PPM1B, PPME1, PPP1CB, PPP1R15B, PPP1R18, PPP1R8, PPP2R2A, PPP4R2, PPWD1, PRDM8, PRPF38B, PRPF39, PRR12, PRR16, PRRC2C, PRRX1, PRRX2, PSMA3, PSMB3, PSMC4, PSMC6, PSMD1, PSMD11, PSMD14, PSMD3, PSRC1, PTBP1, PTEN, PTGER2, PTGS1, PTK7, PTPN1, PTPN4, PTPRG, PTPRJ, PTPRM, PUS3, QKI, QSER1, QSOX1, QTRT2, R3HDM1, RAB11A, RAB5A, RAB8B, RABGGTB, RAD51AP1, RAN, RAP1B, RAP2B, RASD2, RASGRF2, RASSF3, RASSF8, RBM12, RBM12B, RBM33, RBM7, RBMS3, RCOR1, RECK, REL, RGCC, RGL1, RGMB, RHBDD1, RHOB, RHOBTB3, RLF, RLIG1, RNF111, RNF113B, RNF121, RNF145, RNF185, RNF213, RNF217, RNF34, ROR1, RP2, RPL21, RPL23, RPL26, RPL34, RPL6, RPS16, RPS4X, RPS6, RPS6KB1, RRM2, RSPO3, RSRC2, RTN4RL2, RUFY2, RWDD2A, S100A10, SAMD4A, SARS1, SAT1, SCARA3, SCD, SDC2, SEC24A, SECISBP2, SELENOI, SELENOM, SELENOT, SEPTIN11, SEPTIN7, SEPTIN9, SESN2, SFPQ, SGIP1, SH2B3, SH2D4A, SH3BP4, SH3RF3, SHOC2, SIK2, SIM2, SIPA1L1, SIRPA, SIX1, SKA2, SKI, SLAIN2, SLC12A2, SLC16A3, SLC16A5, SLC22A3, SLC22A5, SLC2A10, SLC31A1, SLC35F3, SLC39A13, SLC48A1, SLC4A4, SLC7A5, SLF1, SLF2, SLIRP, SLK, SLX4IP, SMAD5, SMG7, SMIM10L1, SMIM3, SMOC1, SMOX, SMTN, SNAI2, SNRPB, SNX18, SNX33, SOCS1, SOCS2, SOCS4, SON, SOX11, SOX4, SPATS2, SPATS2L, SPCS3, SPECC1, SPINT2, SPRY1, SPRY4, SQSTM1, SRC, SREK1, SRF, SRSF1, SRSF7, SRXN1, SSB, ST6GALNAC2, STAG2, STK17A, STT3B, STX16, STXBP4, SUB1, SUSD6, SWI5, SYDE1, SZT2, TARS3, TBK1, TBX2, TBX3, TCF21, TCF7L2, TCIM, TCIRG1, TENT5C, TES, TET1, TFAP2C, TGFB1I1, TGFB2, TGFBR1, TGFBR2, TGIF1, THAP2, THBS1, TIMCC, TIMP3, TKT, TM4SF1, TMEM158, TMEM175, TMEM184A, TMEM200A, TMEM214, TMEM263, TMEM92, TMOD3, TMX2, TNFAIP2, TNFAIP3, TNFRSF1A, TNPO1, TOB1, TOGARAM1, TOMM5, TOX2, TPM2, TPM4, TRAF2, TRHDE, TRIB2, TSACC, TSHZ1, TSKU, TSPAN10, TSPAN15, TTC19, TTC3, TTC32, TTYH3, TUBA1A, TUBB, TUBB6, TUBG1, TUFT1, TULP1, TWIST1, TWSG1, TXN2, TXNIP, TXNRD1, U2SURP, UAP1, UBXN4, UCHL1, UQCC5, UQCRFS1, USP10, USP15, USP3, USP35, USP47, USP53, USP9X, USPL1, VAC14, VAPA, VASN, VDAC2, VEGFA, WASHC4, WBP4, WDFY2, WDR62, WDR75, WFDC1, WNK1, WNT5B, WRAP53, WSB1, WWC1, WWC3, WWP1, XRCC4, XRCC5, XRCC6, YEATS2, YLPM1, YOD1, YTHDF3, YWHAE, ZBED5, ZBTB47, ZBTB6, ZBTB7B, ZC3H15, ZC3H7B, ZEB1, ZFAND5, ZFAND6, ZFHX4, ZFP36L2, ZFP91, ZFPM2, ZIC2, ZNF134, ZNF264, ZNF292, ZNF304, ZNF326, ZNF362, ZNF410, ZNF469, ZNF503, ZNF507, ZNF543, ZNF548, ZNF551, ZNF609, ZNF627, ZNF638, ZNF664, ZNF703, ZNF706, ZNF791, ZNF8
Column: mmc3.xls-DK79Gs-Genes_with_differential_H3K79me2_level_in_LUAD_tumorigenesis
Caption: Supplementary data 3

Genes (13): F2RL1, GAPDH, GPI, GPRIN2, HMMR, HNRNPA2B1, LGR4, MAP3K8, METRNL, MTHFS, RNF217, SLIRP, SMOX
Column: mmc1.docx-1-Gene
Caption: Supplementary data 1

Paper: PMC9556929
